Paper: PMC11838239
Gene lists read by software from the paper's tables and supplementary files (Rummagene). Names were converted to human gene symbols, whatever the organism studied; row order is not kept.

Column: media-1.pdf-1-Table_1
Genes (27): BTF3, CLK4, ALOX5AP, AKR1C3, TPPP3, CFD, KARS1, CCDC28A, TRMT112, AHNAK, CCN5, DUSP1, FGGY, IFRD1, ECHDC2, NENF, DYNC1H1, DDB2, SAP30BP, SFPQ, SAT1, MMD, ABRA, ASS1, CCR10, RPS27L, IRS2

Column: media-1.pdf-2-MYL6B
Genes (31): HNRNPH3, IL15, CTNNA2, CACNG1, VPS13A, NPRL2, FANCE, CAMLG, DCN, KLF4, SIRT1, RFXANK, RPL22, H2BC12, NOSIP, ADAMTS1, LUC7L3, POP7, DDX3Y, GBP2, PXDC1, EPB41L3, DNAJC8, ADI1, CLTCL1, GDI1, DECR2, ILKAP, CLTA, ABCC5, ATXN1

Column: media-1.pdf-3-KLF10
Genes (34): XPC, FOXO1, MAN2B2, NR2C2, CDC42EP3, POMT1, ARFGAP2, LAMP1, CELF2, ZNF136, SLC7A6, KAT6A, LGI1, MT3, PTBP1, GLG1, LTBP2, SYNRG, PLA1A, KLF11, MTSS1, MTHFSD, RBM28, SLC7A2, SF1, TRIM8, TNS3, PFKFB2, BLCAP, DDX5, SYNPO, WARS1, MYOM2, PIK3R1

Column: media-1.pdf-4-MAGED1
Genes (21): GLIS3, TLR4, ZNF134, ADAR, LRP1B, ADAMTS5, SERPING1, TGFBR3, CACNA1E, TECPR2, LMO3, SLIT2, ANTXR2, LRRC8D, AKAP12, H6PD, SPOCK1, TMT1A, SIDT2, PSMD5, ABCA8
